Paper: PMC9749201
Gene lists read by software from the paper's tables and supplementary files (Rummagene). Names were converted to human gene symbols, whatever the organism studied; row order is not kept.

Column: 12870_2022_3973_MOESM1_ESM.docx-0-Gene_name
Caption: PCR (qRT-PCR) experiment was carried out. The primers’ sequences were shown in Supplementary Table S**1**  Additional file 1: Supplementary Table 1. The sequences of primers for qPCR. Fig. S1. During rape planting, the field daily average temperature and mean temperature in the past five years
Genes (7): APEX1, CAT, DES, DKC1, GAPDH, ICE1, SOD2
